Gene lists read by software from the paper's tables and supplementary files (Rummagene). Names were converted to human gene symbols, whatever the organism studied; row order is not kept.

Genes (6): CXCL8, IL10, IL6, IL4, IL13, IL2
Column: 40123_2023_Article_656.nxml--Unnamed_0
Caption: The expression of IL**1**  A summary of the statistical significance comparing the levels of expression of specific cytokines in TLSCD eyes both with the fellow eyes and controls at baseline, and during the postoperative period 1, 3, 6 and 12 monthsControlIL1bIL2IL4IL6IL8IL10IL12p70IL13IFNgTNFα

Paper: PMC10011244
